Gene lists read by software from the paper's tables and supplementary files (Rummagene). Names were converted to human gene symbols, whatever the organism studied; row order is not kept.

Genes (777): A1BG, A1CF, ABI3, ABL2, ACAA1, ACADSB, ACER3, ACSL1, ACSL4, ACSL5, ACSM2A, ACSM2B, ACSM5, ACTA2, ADAMTS5, ADAMTS9, ADGRF5, ADGRL4, ADH1A, ADH4, ADH6, ADI1, AFM, AGT, AGXT, AHNAK, AHSG, AIG1, AK4, AKR1B10, AKR1C1, AKR1C2, AKR1C3, AKR1C4, ALB, ALCAM, ALDH1A1, ALDH1L1, ALDH3A2, ALDOA, ALDOB, AMBP, AMOTL1, ANGPT2, ANGPTL3, ANGPTL8, ANKZF1, ANLN, AOX1, APCDD1, APCS, APLN, APLP2, APOA1, APOA2, APOB, APOC1, APOC3, APOE, APOH, APOLD1, APRT, AQP9, AR, ARAF, ARG1, ARHGAP11A, ARHGDIB, ARHGEF10, ARHGEF15, ARL4A, ASGR2, ASL, ASPH, ASPM, ASPSCR1, ASXL1, ATAD2, ATF5, ATOX1, ATP1B1, ATP5F1B, ATP5MC1, ATP5ME, ATP5MG, ATP5MJ, ATP5MK, ATP5PF, ATP5PO, ATP6V0B, ATP9A, AURKA, AXIN2, AZGP1, BAMBI, BCAP31, BCL6B, BGN, BHMT, BHMT2, BIRC3, BIRC5, BMP4, BNIP3, BRD7, C11orf58, C1QTNF3, C1R, C21orf58, C3, C4BPA, C5, CALCRL, CALM1, CALM2, CALU, CAMK2N1, CANX, CAP2, CAT, CAVIN1, CBR1, CCDC102B, CCDC18, CCDC34, CCL16, CCL5, CCM2L, CCNB1, CCNB2, CCNI, CCNL2, CCT3, CCT5, CD24, CD34, CD36, CD63, CD74, CD81, CDC42BPA, CDH5, CDK16, CDK5RAP3, CDKN3, CDO1, CEBPA, CEBPZOS, CELF1, CEMIP2, CENPE, CENPF, CEP295, CERS2, CES1, CFH, CFHR1, CFHR2, CFHR5, CHI3L1, CISD3, CIT, CKAP2, CKAP5, CKB, CKS2, CLDN2, CLDN5, CLEC14A, CLU, CLVS2, CMBL, COA3, COL11A2, COL1A2, COL3A1, COL4A1, COL4A2, COL6A2, COX14, COX20, COX4I1, COX5B, COX6A1, COX6B1, COX6C, COX7A2, COX7C, COXFA4, CP, CPB2, CPNE1, CPS1, CRIM1, CRLS1, CRP, CSDE1, CSE1L, CSNK2B, CSPG4, CSRP2, CTSA, CTSB, CTSC, CTSD, CUTA, CXCL10, CXCR4, CYB5A, CYP17A1, CYP2C8, CYP2E1, CYP3A5, CYP3A7, CYP51A1, CYP8B1, DAP, DCLK2, DCXR, DDAH1, DDAH2, DDIT4, DEPP1, DHCR24, DHCR7, DHRS2, DHRS7, DIS3L, DKK1, DKK3, DLGAP5, DNAJC21, DPP4, DROSHA, DSP, DST, DTD1, DTYMK, DUSP23, EBP, ECI2, EDNRB, EEA1, EEF1A1, EFNA1, EFNB2, EGFL7, EI24, EIF1, EIF3L, EIF4EBP2, EIF6, ELL2, ELOB, ENAH, ENG, ENO1, ENPP1, ERBB3, ESAM, ESM1, ETFB, EXOC3, F12, F2, F7, FABP1, FADS1, FAM111A, FAM151A, FAM162A, FAM167B, FASN, FAT1, FAU, FBN1, FBXO31, FDPS, FERMT1, FGA, FGFR3, FGG, FIS1, FKBP5, FLT4, FMO5, FN1, FNDC3B, FOXN2, FOXQ1, FST, FSTL1, FTCD, FTH1, FTL, FURIN, FYN, GABARAP, GAPDH, GATM, GC, GGH, GIMAP4, GJA1, GJA4, GLT8D1, GLUD1, GLUL, GNAS, GNG11, GOLPH3, GOT2, GPAA1, GPAM, GPC3, GPCPD1, GPI, GPLD1, GPR82, GPX1, GPX2, GPX3, GPX4, GRIPAP1, GSN, GSTA1, GSTA2, GUSB, H1-4, H2AZ1, H3-3B, H4C3, HAAO, HABP2, HABP4, HADHA, HAL, HAO1, HBEGF, HDAC6, HDGF, HES5, HGD, HINT1, HJURP, HLA-B, HLA-DRA, HMGB1, HMGCS1, HMGCS2, HMGN1, HMGN2, HMMR, HP, HP1BP3, HPD, HPN, HPR, HRG, HSD11B1, HSD17B6, HSP90AA1, HSP90AB1, HSPA5, HSPA8, HSPA9, HSPD1, HSPG2, HYOU1, ICAM1, ICAM2, ID3, IDH1, IDI1, IFI27, IFI30, IFITM10, IFITM3, IGFBP1, IGFBP4, IGFBP7, IGLL5, INHBE, IP6K1, IQGAP2, IQSEC1, ITGB1, ITIH2, ITIH3, ITIH4, ITM2B, ITPR2, JADE3, JAG1, KHK, KIF14, KIF15, KIF22, KIF4A, KIF5B, KNG1, KNL1, KPNA2, KRABD4, KRTCAP2, LAMA3, LAMA4, LAMB1, LAMC1, LBH, LDB2, LDHA, LDHB, LEAP2, LGALS3BP, LGALS4, LITAF, LPGAT1, LRAT, LRRC32, LY6K, LYZ, MAGED1, MAN2A1, MAP1B, MAP2K6, MASP2, MAT1A, MBNL3, MCAM, MCM3, MDK, MEF2C, MGP, MGST1, MIF, MKI67, MMP11, MORF4L1, MPC2, MRPL38, MRPL41, MRPS18B, MRPS21, MST1, MT2A, MTDH, MTMR12, MYH7B, MYL6, MYLK, MYNN, MZB1, NACA, NADK2, NASP, NCAPG, NCOA4, NDC80, NDRG1, NDUFA1, NDUFA10, NDUFA6, NDUFB10, NDUFB11, NDUFB2, NDUFB3, NDUFB7, NDUFB9, NDUFC1, NDUFS2, NDUFS6, NEB, NES, NFATC3, NFE2L1, NFIA, NHERF1, NICOL1, NID2, NIPBL, NKD1, NKTR, NOTCH4, NOTUM, NPDC1, NPM1, NPNT, NQO1, NR4A2, NRCAM, NREP, NRP1, NRP2, NUF2, NUPR1, NUSAP1, OGT, ORM1, ORM2, OS9, OSGIN1, OTUD5, P2RY1, P4HB, PAGE4, PAH, PAIP1, PALD1, PARK7, PCDH17, PCSK1N, PCYT2, PDCD6, PDIA3, PDIA4, PDZK1IP1, PEBP1, PECAM1, PEG10, PFDN5, PGK1, PGRMC1, PHACTR2, PHC3, PHKA2, PHLDA1, PHLDB1, PHYH, PHYHIPL, PIGT, PLG, PLIN2, PLIN5, PLK2, PLVAP, PLXND1, PNISR, PNN, PODXL, POLR2J, PON1, PPIA, PQBP1, PRAME, PRC1, PRDX1, PRDX5, PREB, PRG4, PRICKLE2, PRLR, PRR11, PRXL2A, PSAP, PSMB1, PSMB3, PSMC5, PSMF1, PTGES3, PTGR1, PTP4A1, PTPRB, PTPRF, PTTG1, PXDN, QPRT, RALGPS2, RALY, RARRES2, RASGRP3, RBM25, RBP1, RBP4, RBP5, REG3A, RELN, RETREG2, RGN, RGS5, RHOC, RIN2, RNF187, RNPC3, ROBO4, RPL11, RPL12, RPL13, RPL14, RPL19, RPL26, RPL29, RPL35, RPL35A, RPL37, RPL4, RPL41, RPL6, RPL7, RPL8, RPL9, RPLP2, RPN2, RPS12, RPS13, RPS14, RPS15A, RPS18, RPS19, RPS23, RPS25, RPS27A, RPS3A, RPS4X, RPS5, RPS6, RPS7, RTN4, S100A10, S100A11, S100A16, SAT2, SCARB1, SCCPDH, SCD, SCP2, SDC1, SDC2, SEC62, SELENOP, SEMA5B, SEPHS2, SERF2, SERINC3, SERPINA3, SERPINA5, SERPINA6, SERPINC1, SERPIND1, SERPINE1, SERPINF1, SERPINF2, SEZ6L2, SF1, SFXN3, SGO2, SH2D3C, SKIL, SKP1, SLC13A3, SLC13A5, SLC16A1, SLC22A11, SLC22A7, SLC25A1, SLC25A3, SLC25A37, SLC27A5, SLC2A2, SLC2A4RG, SLC35A2, SLC38A10, SLC39A4, SLC40A1, SLC9A7, SLCO1B1, SLCO1B3, SLPI, SMARCA1, SMC4, SMIM14, SOD1, SOD2, SON, SORD, SOX4, SPARC, SPARCL1, SPINK1, SPON2, SPP1, SQSTM1, SREK1, SRGN, SRSF11, SSR4, ST13, ST6GAL1, STAU1, STC1, STMN1, STT3B, SUB1, SULT2A1, SYNE2, TBX3, TCEAL2, TCF25, TCF4, TCOF1, TDO2, TF, TFPI, TGFB1I1, THY1, TIE1, TIMM17B, TKT, TKTL1, TM4SF1, TM4SF4, TM4SF5, TM7SF2, TMBIM6, TMEM176A, TMEM176B, TMEM205, TMEM245, TMEM258, TMT1A, TNFSF10, TNS3, TOMM6, TOP2A, TP53I11, TPI1, TPP1, TPT1, TPX2, TRIB2, TRIM38, TRPM8, TSC22D1, TST, TTR, TUBA1B, TUBB, TXN, TXNRD1, UBA1, UBA52, UBB, UBD, UBE2C, UGDH, UGP2, UGT2B10, UGT2B4, UGT2B7, UPK3A, UQCR10, UQCRB, UQCRQ, USP11, UTRN, UXT, VASH1, VAT1, VEGFC, VIM, VTN, WDR13, WIF1, XAF1, XDH, XPNPEP2, ZBTB8A, ZCRB1, ZFP36L1, ZNF280D, ZNF302, ZNF320, ZNF503, ZNF518A, ZNF565, ZNHIT1, ZRANB2
Column: Table2.XLSX-Sheet1-Unnamed_6
Caption: Click here for additional data file

Genes (1647): A1BG, A1CF, A2M, ABCA1, ABCB1, ABCB4, ABCC2, ABCC5, ABCF1, ABL2, ACAA1, ACAA2, ACACB, ACADSB, ACAT1, ACER3, ACOT13, ACSL1, ACSL4, ACSL5, ACSM2A, ACSM2B, ACSM5, ACTB, ACTG1, ACTR2, ACTR3, ADA2, ADAMTS9, ADAP2, ADD3, ADGRE5, ADGRG1, ADH1A, ADH1B, ADH4, ADH6, ADI1, AFDN, AFM, AGT, AGXT, AHNAK, AHSG, AIF1, AIG1, AK4, AKAP13, AKAP9, AKNA, AKR1A1, AKR1B10, AKR1C1, AKR1C2, AKR1C3, AKR1C4, ALB, ALCAM, ALDH1A1, ALDH1L1, ALDH2, ALDH3A2, ALDH7A1, ALDOA, ALDOB, ALOX5AP, AMBP, ANGPTL3, ANGPTL8, ANKRD12, ANKRD44, ANP32B, ANP32E, ANXA1, ANXA2, ANXA5, AOAH, AOX1, AP1B1, APCDD1, APCS, APLP2, APMAP, APOA1, APOA2, APOB, APOBEC3C, APOBEC3G, APOC1, APOC3, APOE, APOH, APRT, AQP9, AR, ARAF, ARAP2, ARG1, ARGLU1, ARHGAP11A, ARHGAP18, ARHGAP25, ARHGAP30, ARHGAP4, ARHGAP9, ARHGDIB, ARHGEF12, ARID5B, ARL4A, ARL4C, ARL6IP1, ARL6IP5, ARPC1B, ARPC2, ARPC4, ARSL, ASAH1, ASGR2, ASH1L, ASL, ASPH, ASPM, ASPSCR1, ASXL1, ATAD2, ATAD5, ATF3, ATF4, ATF5, ATF7IP, ATOX1, ATP1B1, ATP2A3, ATP2B2, ATP5F1A, ATP5F1B, ATP5MC1, ATP5MC2, ATP5ME, ATP5MG, ATP5MJ, ATP5MK, ATP5PF, ATP5PO, ATP6V0B, ATP6V0C, ATP9A, AURKA, AURKB, AXIN2, AZGP1, B2M, B4GAT1, BAAT, BAG3, BAG6, BAMBI, BANK1, BCAP31, BCL2, BHLHE41, BHMT, BHMT2, BIN2, BIRC5, BLNK, BLVRB, BMP2K, BMP4, BNIP3, BOD1L1, BPTF, BRCA1, BRD2, BRI3, BTG1, BTG2, BTN3A2, BUB1, BUB3, C11orf58, C12orf57, C1QA, C1QB, C1QC, C1QTNF3, C1R, C1S, C2, C21orf58, C3, C4BPA, C4BPB, C5, C6, C6orf62, C8B, C9, CADM1, CALD1, CALM1, CALM2, CALM3, CALR, CALU, CAMK2N1, CANX, CAP1, CAP2, CAPZB, CASP8, CAST, CAT, CBLB, CBR1, CBX1, CBX3, CBX5, CCDC167, CCDC186, CCDC34, CCDC47, CCDC69, CCDC88A, CCDC88C, CCL16, CCL3, CCL4, CCL5, CCNA2, CCNB1, CCNB2, CCND2, CCND3, CCNI, CCR1, CCR2, CCT3, CCT5, CD14, CD151, CD160, CD163, CD19, CD2, CD22, CD24, CD247, CD27, CD36, CD37, CD38, CD3D, CD3E, CD3G, CD4, CD44, CD52, CD6, CD63, CD68, CD69, CD7, CD74, CD79A, CD79B, CD81, CD83, CD84, CD86, CD8A, CD8B, CD96, CDC25B, CDC42BPA, CDC42SE2, CDCA2, CDCA5, CDCA8, CDK16, CDK5RAP3, CDKN3, CDO1, CEBPZOS, CELF1, CELF2, CEMIP2, CENPE, CENPF, CENPX, CEP128, CEP170, CEP55, CEP85L, CERS2, CES1, CES2, CFB, CFD, CFH, CFHR1, CFHR2, CFHR5, CFI, CFL1, CGNL1, CHD3, CHD4, CHI3L1, CILK1, CIRBP, CISD3, CIT, CITED2, CKAP2, CKAP5, CKB, CKS2, CLDN11, CLEC2B, CLEC2D, CLGN, CLINT1, CLIP1, CLK1, CLPTM1L, CLTC, CLU, CLVS2, CMBL, CMKLR1, CMTM6, CNBP, CNN2, CNOT6L, CNTRL, COA3, COL11A2, COL18A1, COPS6, COPS9, COQ8A, COTL1, COX14, COX20, COX4I1, COX5A, COX5B, COX6A1, COX6B1, COX6C, COX7A2, COX7B, COX7C, COXFA4, CP, CPB2, CPEB4, CPLANE1, CPLX2, CPNE1, CPNE5, CPS1, CPVL, CREB3L2, CRIM1, CRIP1, CRLS1, CRP, CRTAM, CSDE1, CSE1L, CSF1R, CSNK2B, CSRP2, CST1, CST3, CST7, CTSA, CTSB, CTSC, CTSD, CTSH, CTSL, CTSS, CTSW, CUTA, CXADR, CXCL10, CXCL9, CXCR4, CYB5A, CYBA, CYBB, CYC1, CYFIP1, CYFIP2, CYP17A1, CYP2C8, CYP2E1, CYP3A4, CYP3A5, CYP3A7, CYP4A11, CYP51A1, CYP8B1, CYTH4, DAAM1, DAB2, DAD1, DAP, DBI, DCAF8, DCXR, DDAH1, DDAH2, DDT, DDX17, DDX24, DDX3Y, DDX5, DEK, DENND2D, DEPP1, DERL3, DGKA, DHCR24, DHRS2, DHRS3, DHRS7, DHTKD1, DIS3L, DKK1, DKK3, DLGAP5, DMXL2, DNAJA1, DNAJB1, DNAJB9, DNAJC1, DNAJC21, DNMT1, DOCK10, DOCK2, DOCK8, DOK2, DPP4, DPP7, DROSHA, DSP, DST, DTD1, DTYMK, DUSP1, DUSP2, DUSP22, DUSP23, EBP, ECH1, ECHS1, ECI2, EDF1, EEA1, EEF1A1, EEF1B2, EEF1D, EEF1G, EEF2, EFHD2, EFNA1, EGR1, EHBP1L1, EI24, EIF1, EIF2AK4, EIF2S2, EIF3A, EIF3B, EIF3G, EIF3K, EIF3L, EIF4B, EIF4EBP2, EIF4G1, EIF5, EIF6, ELF1, ELL2, ELOB, EMB, EMILIN2, EML4, ENAH, ENO1, EOMES, EPB41L2, EPB41L3, EPRS1, ERAP2, ERBB3, ERLEC1, ERP29, ERRFI1, ETFB, ETS1, EVI2B, EVL, EXOC3, EXPH5, EZH2, EZR, F10, F12, F13A1, F2, F5, F7, F9, FABP1, FABP5, FADS1, FAH, FAM111A, FAM151A, FAM162A, FAM50A, FANCI, FASN, FAT1, FAU, FBH1, FBXO31, FBXO5, FBXO9, FBXW7, FCER1G, FCGR2A, FCGR3A, FCGRT, FCHO2, FCHSD2, FCMR, FCN1, FCRL3, FCRL5, FDPS, FERMT1, FERMT3, FGA, FGB, FGD3, FGFR1OP2, FGFR3, FGG, FGL1, FGL2, FGR, FIS1, FKBP11, FKBP2, FKBP5, FLNC, FMNL2, FMO5, FN1, FNBP1, FNDC3A, FNDC3B, FOLR2, FOS, FOSB, FOXM1, FOXQ1, FOXRED2, FRMD4B, FST, FTCD, FTH1, FTL, FURIN, FUT8, FYB1, FYN, GABARAP, GADD45B, GAMT, GAPDH, GATA3, GATM, GBP1, GBP2, GBP5, GC, GCLM, GGH, GGNBP2, GGTA1, GHITM, GIMAP4, GIMAP7, GLCCI1, GLIPR2, GLT8D1, GLUD1, GLUL, GLYAT, GMFG, GNAI2, GNAS, GNB4, GNG2, GNG5, GNL3, GNLY, GOLGA4, GOLGB1, GOLPH3, GOT2, GPAA1, GPAM, GPC3, GPI, GPLD1, GPNMB, GPR82, GPX1, GPX2, GPX3, GPX4, GRB2, GRINA, GRIPAP1, GRN, GSN, GSTA1, GSTA2, GSTK1, GSTO1, GSTP1, GTSE1, GUSB, GZMA, GZMB, GZMK, H1-10, H1-2, H1-3, H1-4, H1-5, H2AC17, H2AC20, H2AC8, H2AZ1, H2AZ2, H3-3B, H4C3, H6PD, HAAO, HABP2, HABP4, HADHA, HAL, HAO1, HCLS1, HCST, HDAC6, HDGF, HDLBP, HERPUD1, HFE, HGD, HHIPL2, HIF1A, HINT1, HIPK2, HJURP, HJV, HLA-A, HLA-B, HLA-C, HLA-DMA, HLA-DMB, HLA-DPA1, HLA-DPB1, HLA-DQB1, HLA-DRA, HLA-DRB1, HLA-DRB5, HLA-E, HLA-F, HMGB1, HMGB2, HMGCS1, HMGCS2, HMGN1, HMGN2, HMMR, HMOX2, HNRNPA2B1, HNRNPA3, HNRNPC, HNRNPD, HNRNPDL, HNRNPK, HNRNPM, HNRNPU, HP, HP1BP3, HPD, HPGD, HPN, HPR, HPX, HRG, HSD11B1, HSD17B6, HSH2D, HSP90AA1, HSP90AB1, HSP90B1, HSPA1A, HSPA1B, HSPA5, HSPA8, HSPA9, HSPD1, HSPH1, HTRA1, IBTK, ICAM1, ICAM2, ICAM3, ID2, IDH1, IDI1, IER2, IER3, IER5, IFI16, IFI27, IFI27L2, IFI30, IFI6, IFITM1, IFITM2, IFITM3, IFNAR2, IGF1, IGFBP1, IGFBP4, IGFLR1, IGLL5, IGSF6, IKZF1, IKZF3, IL10RA, IL2RB, IL2RG, IL32, IL7R, INHBE, INPP4B, INPP5D, INSR, IPCEF1, IQGAP1, IQGAP2, IRAG2, IRF1, IRF2BP2, ISG20, ITGA4, ITGAL, ITGAX, ITGB1, ITGB2, ITIH1, ITIH2, ITIH3, ITIH4, ITM2A, ITM2B, ITM2C, ITPR2, ITSN1, JADE3, JAK1, JAK3, JAML, JCHAIN, JPT1, JSRP1, JTB, JUN, JUNB, JUND, KCNA3, KCNN3, KCTD12, KHK, KIF11, KIF14, KIF15, KIF20B, KIF22, KIF23, KIF2A, KIF4A, KIF5B, KLF2, KLF6, KLHL6, KLRB1, KLRC1, KLRD1, KLRF1, KMT2C, KMT2E, KNG1, KNL1, KPNA2, KPNB1, KRABD4, KRT18, KRT8, KRT86, KRTCAP2, KTN1, LAG3, LAIR1, LAMA3, LAMB1, LAMC1, LAPTM5, LAT, LAT2, LAX1, LBH, LBP, LBR, LCK, LCP1, LCP2, LDB2, LDHA, LDHB, LEAP2, LEO1, LGALS1, LGALS3, LGALS3BP, LGALS4, LGALS9, LGMN, LILRB1, LILRB2, LIPA, LITAF, LMAN1, LMAN2, LMNB1, LMOD1, LOXL4, LPGAT1, LRG1, LRRFIP1, LST1, LTB, LY6K, LYST, LYZ, MAB21L3, MACF1, MAF, MAFB, MAGED1, MAN1A1, MAN1A2, MAN2A1, MAN2B1, MAP2K6, MAP4, MAP4K1, MARCKS, MASP2, MAT1A, MATK, MATR3, MBNL1, MBNL3, MCL1, MCM3, MCM4, MCM5, MDK, MEF2C, MEI1, MESD, MET, MFSD1, MGST1, MIA3, MIF, MKI67, MLEC, MLF2, MLXIPL, MMP11, MMP9, MORF4L1, MPC2, MPEG1, MPHOSPH8, MPP1, MRC1, MRPL38, MRPL55, MRPS18B, MRPS21, MS4A1, MS4A6A, MS4A7, MSN, MSR1, MSRB2, MST1, MT1E, MT1G, MT1X, MT2A, MTCH1, MTDH, MTHFD1, MTMR12, MTTP, MTUS1, MYCBP2, MYH14, MYH7B, MYL12A, MYL12B, MYL6, MYLK, MYNN, MYO1B, MYO5A, MYO9B, MZB1, MZT2B, NAA38, NACA, NADK2, NAGK, NAIP, NAMPT, NANS, NAP1L1, NAP1L4, NAPRT, NASP, NAXE, NBR1, NCAM1, NCAPD2, NCAPG, NCAPG2, NCBP3, NCOA3, NCOA4, NDE1, NDRG1, NDUFA1, NDUFA10, NDUFA11, NDUFA12, NDUFA13, NDUFA3, NDUFA6, NDUFB1, NDUFB10, NDUFB11, NDUFB2, NDUFB7, NDUFB9, NDUFC1, NDUFS2, NDUFS5, NDUFS6, NDUFV2, NEB, NEDD8, NFATC2, NFE2L1, NFIA, NFIC, NFKBIA, NFKBIZ, NHERF1, NIN, NIPBL, NKD1, NKG7, NKTR, NNMT, NOTUM, NPAT, NPC2, NPIPB15, NPLOC4, NPM1, NPNT, NQO1, NR4A2, NRCAM, NRDC, NREP, NRP1, NSD3, NUCB2, NUCKS1, NUCLEOLIN, NUDT1, NUPR1, NUSAP1, OAZ1, OBSCN, OFD1, OGA, OGT, ONECUT2, ORM1, ORM2, OS9, OSGIN1, OST4, OTUD5, P4HB, PABPC1, PABPC4, PAG1, PAGE4, PAH, PAIP1, PARK7, PARP1, PARP14, PARVG, PCBD1, PCBP2, PCDH11Y, PCLAF, PCSK1N, PCYT2, PDCD6, PDIA3, PDIA4, PDIA6, PDK1, PDZK1IP1, PEBP1, PECAM1, PEG10, PFDN5, PFN1, PGAM2, PGK1, PGRMC1, PHC3, PHKA2, PHLDA1, PHPT1, PHYH, PHYHIPL, PIGT, PIM2, PIP4K2A, PKM, PLA2G2A, PLA2G7, PLAAT4, PLEK, PLEKHO1, PLG, PLIN2, PLIN5, PLOD1, PLPP5, PLTP, PNISR, PNN, POLE3, POLR2I, POLR2J, POLR2L, PON1, PON3, POR, POU2AF1, POU2F2, PPARA, PPIA, PPIB, PPIG, PPP1CA, PPP1CC, PPP1R12A, PPP1R15A, PPP1R1A, PPT1, PQBP1, PRAME, PRC1, PRDM1, PRDX1, PRDX4, PRDX5, PRDX6, PREB, PREX1, PRF1, PRG4, PRKAA2, PRKAR1A, PRKCB, PRKCH, PRKD2, PRLR, PRMT2, PROC, PRPF6, PRR11, PRR13, PRXL2A, PSAP, PSIP1, PSMA4, PSMA7, PSMB1, PSMB10, PSMB3, PSMB8, PSMB9, PSMC3, PSMC5, PSMD2, PSMD4, PSME1, PSME2, PSMF1, PSTPIP1, PTGES3, PTGR1, PTK2B, PTMA, PTMS, PTP4A1, PTP4A2, PTPN1, PTPN22, PTPN6, PTPN7, PTPRC, PTPRCAP, PTPRE, PTPRF, PTTG1, PVRIG, PYHIN1, QPRT, RAB13, RAB30, RAB31, RAB7A, RABAC1, RAC1, RAC2, RACK1, RAD21, RALGPS2, RALY, RAN, RAP1B, RAP2B, RARRES2, RASAL3, RASSF4, RB1CC1, RBBP7, RBM10, RBM25, RBM39, RBMX, RBP1, RBP4, RBP5, RDH11, RDX, REG1A, REG3A, REL, RELN, RESF1, RETREG2, RGL1, RGN, RGS1, RGS10, RGS2, RHBG, RHEB, RHOBTB1, RHOC, RIPOR2, RNASE1, RNASE6, RNASET2, RNF181, RNF187, RNF213, RNF43, ROCK2, RPL10, RPL10A, RPL11, RPL12, RPL13, RPL14, RPL15, RPL18, RPL18A, RPL19, RPL22, RPL23, RPL23A, RPL26, RPL27, RPL27A, RPL29, RPL3, RPL30, RPL31, RPL32, RPL34, RPL35, RPL35A, RPL36, RPL36AL, RPL37, RPL37A, RPL38, RPL39, RPL4, RPL41, RPL5, RPL6, RPL7, RPL7A, RPL8, RPL9, RPLP0, RPLP1, RPLP2, RPN2, RPS11, RPS12, RPS13, RPS14, RPS15, RPS15A, RPS16, RPS18, RPS19, RPS2, RPS20, RPS21, RPS23, RPS24, RPS25, RPS27, RPS27A, RPS28, RPS29, RPS3, RPS3A, RPS4X, RPS5, RPS6, RPS7, RPS8, RPS9, RPSA, RRBP1, RRM1, RRM2, RSRC2, RSRP1, RTN4, RTP3, RUNX3, S100A10, S100A16, S100A4, S100A6, SAA1, SAMD3, SAMD9L, SAMHD1, SAMSN1, SASH3, SAT1, SAT2, SCCPDH, SCD, SCML4, SCP2, SDC1, SDC2, SDCBP, SDF2L1, SEC11C, SEC14L1, SEC62, SEC63, SEL1L, SEL1L3, SELENBP1, SELENOK, SELENOP, SELENOS, SEMA4D, SEPHS2, SERBP1, SERF2, SERINC3, SERP1, SERPINA1, SERPINA11, SERPINA3, SERPINA5, SERPINA6, SERPINC1, SERPIND1, SERPINE1, SERPINF1, SERPINF2, SERPING1, SET, SEZ6L2, SF3B1, SF3B2, SFPQ, SGK1, SGO2, SH2D1A, SH2D1B, SH2D2A, SH3BGRL, SH3BGRL3, SH3KBP1, SIGLEC1, SIRPG, SKA2, SKAP1, SKIL, SKP1, SLA, SLAMF6, SLAMF7, SLC10A1, SLC13A3, SLC13A5, SLC15A3, SLC16A1, SLC17A4, SLC1A3, SLC22A11, SLC22A7, SLC25A1, SLC25A3, SLC27A5, SLC2A2, SLC2A3, SLC2A4RG, SLC35A2, SLC38A1, SLC38A10, SLC39A4, SLC40A1, SLC43A1, SLC67A1, SLC8A1, SLC9A7, SLCO1B1, SLCO1B3, SLCO2B1, SLFN5, SLPI, SLTM, SMARCA1, SMARCA2, SMARCA5, SMC1A, SMC2, SMC3, SMC4, SMCHD1, SMIM14, SMIM24, SMLR1, SNRPD2, SNX6, SOD1, SOD2, SON, SORD, SOX4, SP100, SP110, SP140, SPAG4, SPAG5, SPARCL1, SPATS2, SPATS2L, SPCS1, SPCS2, SPCS3, SPINK1, SPOCK2, SPON2, SPP1, SPP2, SPTBN1, SQSTM1, SREK1, SRGN, SRP14, SRP72, SRPRA, SRRM1, SRRM2, SRSF10, SRSF11, SRSF3, SSR1, SSR2, SSR3, SSR4, ST13, ST6GAL1, STAB1, STARD10, STAT1, STAT2, STAU1, STIL, STK17A, STK17B, STK4, STMN1, STT3B, SUB1, SULT2A1, SVIP, SYK, SYNE1, SYNE2, TACC1, TAGAP, TAPBP, TARP, TAX1BP1, TBC1D10C, TBC1D4, TBX3, TC2N, TCEA1, TCEA3, TCEAL2, TCF25, TCF4, TDO2, TECR, TENT5C, TF, TFPI, TFR2, TGFBI, TGOLN2, THRAP3, TIGIT, TIMM17B, TIMP1, TIMP2, TK1, TKT, TKTL1, TLN1, TM4SF1, TM4SF4, TM4SF5, TM7SF2, TM9SF3, TMA7, TMBIM6, TMC8, TMCO1, TMED10, TMEM106A, TMEM156, TMEM176A, TMEM176B, TMEM205, TMEM208, TMEM219, TMEM245, TMEM258, TMPO, TMPRSS3, TMSB10, TMSB4X, TMT1A, TNFAIP2, TNFAIP3, TNFRSF14, TNFRSF17, TNFRSF1B, TNFSF10, TNFSF8, TNS3, TOMM20, TOMM6, TOP2A, TOP6BL, TP53I3, TP53INP1, TPD52, TPI1, TPM3, TPM4, TPP1, TPT1, TPX2, TRAF3IP3, TRAM1, TRIB1, TRIM22, TRIM24, TSC22D1, TSC22D3, TSHZ2, TSPAN4, TSPYL2, TST, TTC3, TTN, TTR, TUBA1B, TUBA4A, TUBB, TUBB4B, TUFM, TUT7, TXK, TXNIP, TXNRD1, TYMP, TYROBP, U2SURP, UBA1, UBA52, UBB, UBC, UBD, UBE2C, UBE2J1, UBL5, UBXN4, UCP2, UFC1, UGDH, UGP2, UGT2B10, UGT2B4, UGT2B7, UPK3A, UQCR10, UQCR11, UQCRB, UQCRC1, UQCRH, UQCRQ, USP1, USP11, USP47, USP48, UTRN, UXT, VAMP8, VAT1, VCP, VEGFA, VIM, VOPP1, VPS13C, VPS35, VRK1, VTN, WDR13, WDR6, WIF1, WIPF1, WNK1, XBP1, XDH, XPNPEP2, XRCC5, XRCC6, XRN1, YAP1, YBX1, YPEL3, YTHDF2, YWHAB, YWHAH, YWHAZ, ZAP70, ZBTB20, ZBTB38, ZC3H15, ZCRB1, ZEB2, ZFAND2A, ZFAND5, ZFP36L1, ZFP36L2, ZNF280D, ZNF302, ZNF320, ZNF417, ZNF451, ZNF503, ZNF565, ZNF706, ZNHIT1, ZNRF3, ZRANB2
Column: Table1.XLSX-Sheet1-Unnamed_6
Caption: Click here for additional data file

Genes (5): ADH4, AKR1B10, CEBPZOS, ENO1, FOXN2
Column: Table4.DOCX-0-ID
Caption: Click here for additional data file

Paper: PMC9114438
